Paper: PMC12678352
Source: Rummagene, which extracts columns of genes from supplementary tables. Genes are given as human symbols even where the study used another organism, and not in the table's order.

Column: DataSheet1.pdf-4-symbol
Genes (19): CDK1, CCNB1, TC2N, CD200, SEMA4A, UBE2C, CCL22, OASL, SYTL2, TPX2, CRTAM, EGR2, TUBA1C, TOP2A, SIRPG, CCL1, ZBED2, HLA-DRB5, HLA-DPB1

Column: DataSheet1.pdf-5-symbol
Genes (31): PDLIM4, TPX2, CCL22, RRM2, FABP5, RGS16, CD72, TUBA1B, XCL2, EGR2, CCL1, KPNA2, TUBB4B, TUBA1C, RACGAP1, UBE2C, GIMAP4, CD83, AURKA, TXNIP, TOP2A, XAF1, CDK1, TNFRSF18, XCL1, SIRPG, CCNB1, AURKB, TNFRSF9, CDC20, CRTAM

Column: DataSheet1.pdf-6-symbol
Genes (39): TC2N, CCNB2, ZBED2, EGR2, CDK1, SIRPG, RGS1, AURKB, OASL, PLEK, SPAG5, PDLIM4, IL7R, TOP2A, CDC20, KPNA2, AURKA, XCL1, RGS16, CCNA2, XCL2, CD200, TPX2, TUBA1C, UBE2C, HJURP, CCL22, HLA-DPB1, SYTL2, NBPF26, CCL1, CCNB1, TNFRSF18, HLA-DRB5, PDE4B, HLA-DRB1, CRTAM, FABP5, PLK1

Column: DataSheet1.pdf-7-KIF23
Genes (16): CDC45, LMNB2, IL13, HMMR, EXO1, KIFC1, CDCA2, TROAP, IL18R1, CAV1, CDCA5, NR4A2, CD83, KIF20A, RACGAP1, TYMS

Column: DataSheet1.pdf-9-Gene_name
Genes (7): TNFRSF18, TOP2A, GAPDH, CRTAM, UBE2C, XCL1, CCNB1
